Gene lists read by software from the paper's tables and supplementary files (Rummagene). Names were converted to human gene symbols, whatever the organism studied; row order is not kept.

Genes (14): KRT1, KRT10, KRT14, KRT15, KRT16, KRT17, KRT18, KRT19, KRT20, KRT3, KRT4, KRT5, KRT7, KRT9
Column: Table_2.docx-0-No

Paper: PMC13796440
